Paper: PMC3131303
Gene lists read by software from the paper's tables and supplementary files (Rummagene). Names were converted to human gene symbols, whatever the organism studied; row order is not kept.

Column: pone.0021990.s001.xls-Sheet1-Unnamed_1
Caption: after normalization to those of a housekeeping gene, GAPDH. Primer sequences were listed in **Table S1**  All sequences were selected from GenBank and used by real-time RT-PCR.(XLS)  Click here for additional data file
Genes (27): FGFR3 IL7R EOMES ASCL2 IL1R2 ABCG2 ABCC2 ITGA2 HAND1 LIFR ITGB5 ID2 PHLDA2 ITGB4 ABCC1 BMP4 FGFR4 KRT7 ITGA1 ESRRB EGFR GJA1 FGFR1 ITGA4 HLA-G CDX2 FGFR2
